Paper: PMC11634742
Gene lists read by software from the paper's tables and supplementary files (Rummagene). Names were converted to human gene symbols, whatever the organism studied; row order is not kept.

Column: ACEL-23-e14322-s003.pdf-0-CD45
Genes (6): CD24 CD34 CD44 ITGAV ITGB1 PECAM1
